Paper: PMC3604903
Gene lists read by software from the paper's tables and supplementary files (Rummagene). Names were converted to human gene symbols, whatever the organism studied; row order is not kept.

Column: v1.xml-Table_2-Gene; v1.xml-Table_4-Unnamed_1
Genes (9): GRIN2B, MSI2, NFATC1, PRL, PRMT8, SOX5, SPOP, STYK1, WNT9B
